Gene lists read by software from the paper's tables and supplementary files (Rummagene). Names were converted to human gene symbols, whatever the organism studied; row order is not kept.

Genes (12): CCNA2, CD38, DPP4, DUSP6, ITK, LCK, PLK1, RAC2, STAT1, SYK, TOP2A, XDH
Column: 40643_2025_Article_977.nxml-Table_1-Compound

Genes (257): ABCC1, ACACA, ACHE, ADAM17, ADH5, ADORA1, ADRA2A, ADRA2C, ADRB1, AHCY, AKR1B1, AKR1C1, AKT1, ALB, ALDOA, ALOX12, ALOX5, AMD1, AMY1A, AMY1B, AMY1C, AMY2A, ANG, AOC3, APCS, APEX1, APOA2, AR, ARHGAP1, ATOX1, AVPR1B, AZGP1, BACE1, BAG1, BCAT2, BCHE, BLM, BMP7, C5AR1, CA1, CA12, CA2, CA4, CA7, CACNA1B, CAMKK2, CAPN1, CASP3, CASP7, CBR1, CBX4, CCNA2, CD38, CDC25B, CDC25C, CDK2, CDK6, CES1, CFB, CFD, CFTR, CHEK1, CHRM1, CHRM3, CHUK, CLK4, CMA1, CRAT, CSNK1G2, CSNK2B, CTSB, CTSD, CTSK, CTSS, CTSV, CXCR4, CYP19A1, DAPK1, DCK, DCUN1D1, DDX6, DHFR, DPP4, DPP9, DUSP3, DUSP6, EGFR, ELANE, EPHB4, ERAP1, ESR1, ESR2, ESRRG, F10, F13A1, F2, FABP4, FAP, FCAR, FCGRT, FFAR4, FKBP1A, FPR1, FPR2, GALK1, GC, GLO1, GLRA1, GPBAR1, GPR17, GPR6, GRIA2, GRIN1, GRK5, GSR, GSTP1, GUSB, HCK, HDAC2, HDAC5, HIF1A, HK1, HMGCR, HPGD, HSD11B1, HSD17B1, HSD17B10, HSD17B11, HSP90AA1, HSPA8, HTR2C, ICAM2, IGF1R, IL2, IMPA1, ISG20, ITK, KCNA5, KDM1A, KDM4C, KDR, KIF11, KLF5, KYAT1, LCK, LDHB, LGALS7, LGALS7B, MAN1B1, MAOA, MAOB, MAPK1, MAPK10, MAPK14, MAPK8, METAP2, MIF, MMP13, MMP3, MMP8, MTAP, MTHFD1, MTOR, NAAA, NCS1, NFE2L2, NFKB1, NMUR2, NOS2, NOS3, NOX4, NPR3, NQO1, NQO2, NR1H2, NR1I2, NR3C2, NR4A1, NTRK3, NTSR2, NUDT9, P2RX4, PAH, PCK1, PDE11A, PDE3A, PDE4B, PDE4D, PDE5A, PDPK1, PGR, PIK3R1, PIM1, PIN1, PLA2G10, PLAT, PLAU, PLK1, PNP, PNPO, PPARD, PPARG, PPIA, PRCP, PRKACA, PSMB1, PTGER1, PTGER2, PTGS2, PTPN11, PYGL, QPCT, QRFPR, RAC2, REG1A, REN, RHOA, RORB, RPS6KA3, RXFP1, S1PR4, S1PR5, SCD, SCN2A, SCN3A, SCN4A, SHBG, SLC1A1, SLC1A2, SLC29A1, SLC2A1, SLC6A5, SOD2, SORD, SRC, STAT1, STS, SULT2A1, SYK, TBXA2R, TDP1, TFPI, TGFBR2, THRA, TLR4, TNF, TNK2, TOP2A, TREM1, TRIM24, TTR, TYMP, TYMS, TYRO3, UCK2, XDH, ZAP70
Column: 40643_2025_977_MOESM3_ESM.xlsx-Sheet1-Table_S2_Screening_of_astragalin_targets

Paper: PMC12675899
